Paper: PMC10927585
Source: Rummagene, which extracts columns of genes from supplementary tables. Genes are given as human symbols even where the study used another organism, and not in the table's order.

Column: pnas.2320559121.sapp.pdf-1-MST2
Genes (26): CRB1, CRB2, CSNK1D, DCHS1, DCHS2, FAT1, FAT2, FAT3, FAT4, FRMD6, LATS1, LATS2, MOB1A, MOB1B, NF2, PTPN14, SAV1, TAOK1, TAOK2, TAOK3, TEAD1, TEAD2, TEAD3, TEAD4, WWC1, YAP1
